Paper: PMC8214801
Gene lists read by software from the paper's tables and supplementary files (Rummagene). Names were converted to human gene symbols, whatever the organism studied; row order is not kept.

Column: 12920_2021_Article_1015.nxml--Gene_Symbol
Caption: this criterion, indicating that they can be used as diagnostic HCC-specific CpG sites (Table **1**)  Detailed information on HCC-specific CpG sitesBCO2DKK3GRHL2KCNQ1PFKPPPP1R14A
Genes (6): KCNQ1, PPP1R14A, BCO2, GRHL2, PFKP, DKK3
